Paper: PMC5962092
Source: Rummagene, which extracts columns of genes from supplementary tables. Genes are given as human symbols even where the study used another organism, and not in the table's order.

Column: pone.0197637.s002.xlsx-Kontrollen-Prob
Caption: Raw data set.(XLSX)  Click here for additional data file
Genes (14): KRT17 KRT18 KRT14 KRT20 KRT3 KRT9 KRT10 KRT16 KRT4 KRT7 KRT5 KRT19 KRT15 KRT1
